Gene lists read by software from the paper's tables and supplementary files (Rummagene). Names were converted to human gene symbols, whatever the organism studied; row order is not kept.

Genes (5): TNF, IL6, CCL2, IL1B, CCL5
Column: MNFR-69-e70115.nxml-TABLE_4-Unnamed_0

Paper: PMC12236126
